Paper: PMC10666228 (part 1 of 4)
Source: Rummagene, which extracts columns of genes from supplementary tables. Genes are given as human symbols even where the study used another organism, and not in the table's order.

Column: ao3c06448_si_002.xlsx-Datasets_S1-PATHWAYS_OF_TOP_15_HUB_GENES_FROM_IPSC_s_DEGs
Caption: ao3c06448_si_002.xlsx
Genes (892): A2M, A4GALT, ABCA4, ABCA8, ABCB1, ABCB4, ABCC4, ABCC9, ABLIM2, ACADL, ACE2, ACKR3, ACOT2, ACOT9, ACSL5, ACTA2, ACTG2, ACTL6A, ADAM19, ADAMTS12, ADAMTS2, ADAMTS3, ADAMTS8, ADARB2, ADCY2, ADCY5, ADCY8, ADD2, ADGRA1, ADGRB1, ADGRB3, ADGRE1, ADGRG2, ADGRL4, ADH4, ADM, ADRA1D, ADRB2, AEBP1, AFF2, AGAP2, AGR2, AGRN, AGT, AGTR1, AHNAK, AHRR, AKAP1, AKAP12, AKAP6, ALAS2, ALDH1A1, ALDH1L1, ALK, ALKAL1, ALPL, AMBN, AMT, ANG, ANGPT1, ANKRD22, ANO3, ANOS1, ANXA2, AOC3, APBA1, APOBEC3G, APOL6, AQP1, ARB2A, ARHGAP31, ARSJ, ART5, ASCL1, ASCL2, ASS1, ASTN1, ATF7-NPFF, ATL3, ATP1A2, ATP1B2, ATP6V0A4, ATP8A1, B3GALT1, B3GAT2, BAG3, BARHL2, BATF2, BCAN, BCL11B, BCL2A1, BEST1, BFSP1, BHLHE40, BHLHE41, BIRC7, BMP2, BMP5, BMP8A, BMPR1B, BNC2, BNIP2, BRINP3, BST2, BTN3A2, C10orf105, C1QTNF6, C1R, C1S, C4A, C4B, C5, CA1, CA12, CA2, CA4, CACNA1G, CACNA1S, CACNA2D2, CACNB2, CACNG4, CACNG5, CACNG8, CALB1, CALHM1, CALML3, CAPG, CARMIL1, CASP8, CASQ1, CASQ2, CAT, CAVIN1, CBLN1, CBLN2, CBR1, CCDC80, CCL2, CD14, CD163, CD2, CD248, CD44, CD55, CD69, CD99, CDH10, CDH12, CDH23, CDH7, CDH8, CDH9, CDK18, CDKN1A, CDX2, CEACAM5, CEBPB, CEBPD, CEBPZOS, CFAP53, CFB, CFI, CHAD, CHI3L1, CHI3L2, CHODL, CHRD, CHRDL1, CHRM3, CHRNA2, CHRNA3, CHRNB4, CISH, CLEC2A, CLU, CLVS2, CMKLR1, CMTM8, CNGB3, CNN1, CNN2, CNNM1, CNPY1, CNR1, CNTN2, CNTN3, CNTN5, CNTN6, CNTNAP2, CNTNAP3, COL10A1, COL11A1, COL19A1, COL1A1, COL1A2, COL26A1, COL2A1, COL3A1, COL5A1, COL8A1, COL8A2, COL9A3, CORO2A, CP, CPLX2, CPNE8, CPS1, CPVL, CRABP2, CREG1, CRH, CRX, CRYAA, CRYAB, CRYGC, CSF1, CSRP2, CTNNA3, CTSH, CTSL, CTTNBP2, CUBN, CUX2, CXCL1, CXCL10, CXCL14, CXCL5, CYP1A1, CYP24A1, CYP26B1, DAAM2, DACH1, DACT1, DBH, DBX1, DBX2, DCAF12L2, DCC, DCDC1, DCDC2, DCLK2, DCN, DCT, DDB2, DDC, DDX60, DES, DGKG, DGKI, DHRS3, DHX36, DIAPH2, DIO2, DIO3, DISP3, DKK1, DLK1, DLL4, DNAH11, DNAH5, DNAH6, DNAJB1, DNAJC22, DNER, DNM3, DOCK10, DOK5, DPPA2, DPPA4, DPYSL3, DSC2, DSC3, DSG2, DSG3, DSP, DTX3L, DUSP6, E2F1, ECHDC3, EDIL3, EDNRB, EFEMP1, EFHC2, EFNA5, EGFL6, EGFR, EGR1, EHD2, EHHADH, ELN, EMP1, EMX2, EN1, EN2, ENOX1, ENPEP, ENPP2, EPAS1, EPCIP, EPHA6, EPHB1, ERBB2, ERBB3, ERBB4, ERCC5, ERMN, ERVMER34-1, ESRRB, ETS1, EVC2, EVX1, EXPH5, EYA4, F2R, F3, F8A1, FAAH, FAM149A, FAM167A, FAM89A, FAT2, FAT4, FBLN7, FBN1, FBN3, FBXO25, FBXO32, FBXW4, FCGBP, FCN3, FEZF1, FEZF2, FGF12, FGF9, FGR, FHAD1, FKBP5, FLI1, FLNA, FLNC, FLRT1, FOLH1, FOXA2, FOXB1, FOXC1, FOXD3, FOXG1, FOXJ1, FOXL2, FOXP2, FPR1, FRAS1, FREM2, FREM3, FRRS1L, FRZB, FTH1, FTL, FXYD3, FXYD5, FZD7, FZD9, GABBR2, GABRA2, GABRA3, GAD2, GADD45A, GALNTL6, GAREM1, GAS1, GAS7, GASK1B, GATA6, GATM, GBP1, GCGR, GDF1, GDF7, GFRA1, GIPR, GJB2, GLI1, GLIS3, GLP1R, GLT1D1, GLUD2, GMNN, GMPR, GNA14, GNAL, GPC3, GPER1, GPM6B, GPNMB, GPR12, GPR149, GPR158, GREM1, GRIA1, GRIA2, GRIA3, GRID2, GRIK2, GRIK4, GRIK5, GRIN2D, GRM2, GRM3, GRM8, GSTM1, H1-0, H2AC14, H2AC6, H2BC14, H2BC3, H3C3, H3Y1, H4C15, HACD4, HBA1, HBA2, HBB, HBD, HBG2, HECW1, HES5, HEY2, HFE, HGD, HGF, HHIP, HIVEP2, HLA-B, HLA-C, HLA-DRA, HLA-DRB1, HLA-DRB5, HMGB2, HMGCR, HMOX1, HOOK1, HOXA10, HOXA11, HOXA4, HOXA5, HOXA6, HOXA7, HOXA9, HOXB5, HOXC10, HOXC4, HOXC5, HOXC6, HOXC8, HOXC9, HPR, HRC, HS3ST3A1, HS3ST3B1, HS3ST5, HS6ST3, HSPA12A, HSPA1A, HSPA1B, HSPB1, HSPB8, HSPD1, HTRA1, ICAM1, ID1, ID3, IFI16, IFI30, IFI44, IFITM1, IFITM2, IFITM3, IFNGR2, IGDCC3, IGF2, IGFBP3, IGFBP7, IGSF11, IGSF9B, IKBKE, IKZF1, IL12RB2, IL15, IL17RB, IL18R1, IL1R1, IL1RAP, IL1RAPL1, IL1RN, IL32, IL33R, INF2, INHBA, INKA1, IRAG1, IRF1, IRX6, ITGA3, ITGB3, ITGB4, ITGB6, ITPR2, JPH4, KANK1, KATNAL2, KCNA2, KCNA3, KCNA4, KCNB2, KCNC3, KCND2, KCND3, KCNE4, KCNE5, KCNF1, KCNH5, KCNJ10, KCNJ11, KCNJ6, KCNJ9, KCNK10, KCNK12, KCNK2, KCNMB2, KCNN2, KCNN4, KCNQ3, KCTD12, KHDRBS2, KHDRBS3, KIAA0319, KIT, KLHL20, KRT15, KRT78, L3MBTL1, LAIR1, LAMA4, LAMB1, LBX1, LCNL1, LDLRAP1, LEF1, LGALS1, LGALS3, LGR5, LHX1, LHX2, LHX4, LHX5, LILRA5, LINGO3, LIPG, LMO1, LMX1A, LONRF2, LPA, LRFN2, LRP2, LRRC1, LRRC17, LRRC4C, LRRC7, LTBP1, LTBP3, LY6H, LY96, LYL1, LYPD6B, LYZ, MAB21L1, MAB21L2, MAF, MAGEA2, MAGI2, MAL2, MAPT, MASP1, MATN2, MBD3L2, MBD3L3, MBP, MCEMP1, MCHR1, MDGA2, MDK, MECP2, MEF2C, MEIS1, MEIS2, MEOX2, MGMT, MICB, MITF, MKX, MLKL, MMP14, MPP1, MPPED2, MS4A6A, MSC, MSN, MSX1, MSX2, MT1M, MT1X, MTHFD2, MUC13, MYB, MYBPH, MYH14, MYL11, MYL9, MYO1D, MYO3A, MYO3B, MYOG, MYRF, MYT1L, NCR3LG1, NDP, NDST3, NEBL, NECTIN1, NEFL, NEFM, NELL2, NEUROD6, NEUROG1, NEUROG2, NFASC, NFATC1, NFIA, NFIB, NFIC, NFIX, NHLH2, NKX2-1, NKX3-2, NKX6-2, NLGN3, NLGN4Y, NMI, NMU, NMUR2, NPAS3, NQO1, NR2E1, NR2F1, NR2F2, NR4A3, NR5A2, NRIP1, NRIP3, NRTN, NRXN3, NSG2, NTRK1, NUPR1, NXPH1, OASL, OCLN, OLFM3, OSMR, OTP, OTX1, OTX2, P4HA2, PAK1, PAK3, PALLD, PALMD, PARP8, PATJ, PAX2, PAX3, PAX6, PAX7, PAX8, PCBD1, PCDH9, PCDHA11, PCDHB12, PCDHGA10, PCDHGA4, PCDHGB1, PCP4, PCSK6, PDE4D, PDE5A, PDGFRA, PDGFRB, PDK4, PDLIM1, PDLIM3, PEG3, PENK, PFN4, PID1, PITX2, PKIB, PLAAT4, PLAT, PLAU, PLBD1, PLCB4, PLIN2, PLP2, PLXDC1, PLXNA1, PLXNA2, PLXNB3, PMP2, PNP, PNPO, PODN, POMC, POSTN, POU2F2, POU4F2, POU5F1B, PPARGC1A, PPP1R16B, PPP1R3B, PPP1R3D, PRAMEF12, PRDM16, PRICKLE1, PRKCD, PRKCE, PRKD2, PRRX1, PRTFDC1, PRTN3, PTCH1, PTGDS, PTPRZ1, PYGL, RAB27B, RAC2, RAPGEF4, RARB, RARRES2, RASGRF1, RBM20, RCAN2, REEP1, REEP6, RELN, RETREG1, RGS10, RGS14, RGS4, RGS6, RGS9BP, RHOBTB3, RIMS1, RIMS2, RLBP1, RNASE1, RNASE2, ROBO3, ROR1, RORA, RORB, RPE65, RPGR, RPH3A, RPL22L1, RPL39L, RPS6KA6, RSPO3, RTTN, RUBCNL, RUNX2, S100A10, S100A11, S100A12, S100A16, S100A8, S100A9, S100B, SALL3, SALL4, SBSN, SCEL, SCG2, SCIN, SCN1A, SCRT1, SCUBE2, SDSL, SELE, SELL, SEMA3E, SEMA6A, SEMA6D, SERPINA1, SERPINA3, SERPINB2, SERPINE1, SFN, SFRP1, SFRP2, SGIP1, SH3GL2, SH3KBP1, SHH, SHISA3, SHISA6, SHOX2, SIGLEC10, SIRPA, SIX3, SKAP2, SLC14A1, SLC17A6, SLC1A3, SLC1A5, SLC24A5, SLC27A2, SLC2A1, SLC36A1, SLC38A1, SLC38A3, SLC45A2, SLC6A1, SLIT1, SMOC1, SNAP91, SORCS1, SORCS2, SORL1, SOX1, SOX18, SOX3, SPATA18, SRPX2, SSX4, STAMBPL1, STC1, STX3, SULF1, SYNDIG1, TAF11L11, TAF11L12, TAF4B, TAFA5, TAGLN, TBX2, TCEAL5, TCF7, TFAP2A, TFEC, TGFB2, TGFB3, TGFBI, THBS2, THY1, TIFA, TIGIT, TIMP1, TLE2, TLR3, TMEM176A, TNFAIP3, TNFRSF18, TNNT2, TRH, TRIM5, TRPM1, TSPAN12, TTN, TTR, TYMP, TYR, UBASH3B, UBB, USP25, USP44, WNT11, ZBTB16, ZIC1, ZNF138, ZNF486, ZNF506, ZNF619

Column: ao3c06448_si_002.xlsx-Datasets_S1-Unnamed_1
Caption: ao3c06448_si_002.xlsx
Genes (939): ABCB1, ABCB4, ABCC4, ABCC9, ACOT9, ACSL5, ADAMTS12, ADCY5, ADCY8, ADM, AKAP1, AKAP6, ALK, ALKAL1, AMT, ANGPT1, ANXA2, ATP1A2, ATP1B2, B3GALT5, B3GAT2, BAG3, BATF2, BCAN, BCL11B, BCL2A1, BCO1, BEST1, BHLHE40, BHLHE41, BMP2, BMP5, BMPR1B, BST2, C1QL4, C1R, C1S, C4A, C4B, C5, C7, CA1, CA12, CA4, CACNA1G, CACNA1S, CACNA2D2, CACNB2, CACNG4, CACNG5, CACNG8, CALB1, CALML3, CAPG, CASQ1, CASQ2, CATSPERZ, CAVIN1, CBLN2, CBR1, CCL2, CD14, CD163, CD2, CD44, CD55, CD69, CD99, CDH23, CDH7, CDH8, CDH9, CDKN1A, CEACAM5, CEBPB, CEBPD, CFAP91, CFB, CFI, CHAD, CHI3L1, CHRD, CHRDL1, CHRM3, CHRNA2, CHRNB4, CISH, CLU, CLVS2, CNGB3, CNN1, CNTN2, CNTN3, CNTN5, CNTN6, CNTNAP1, CNTNAP2, CNTNAP3, CNTNAP3B, COL10A1, COL11A1, COL19A1, COL1A1, COL1A2, COL26A1, COL2A1, COL3A1, COL5A1, COL8A1, COL8A2, COL9A3, COLGALT2, CP, CPNE8, CPS1, CRABP2, CRH, CRX, CRYAB, CRYGC, CSF1, CTNNA3, CTSH, CTSL, CUX2, CXCL1, CXCL10, CXCL5, CYP24A1, CYP26B1, DACT1, DBH, DBX1, DCC, DCDC2, DCN, DDB2, DDC, DES, DHRS3, DHX36, DIO3, DKK1, DLL4, DNAH5, DNAJB1, DNER, DPF3, DPP4, DPPA4, DPYSL3, DRD3, DSC2, DSC3, DSG2, DSP, DUSP6, E2F1, EDIL3, EDNRB, EFEMP1, EFHC2, EGFL6, EGFR, EGR1, EHD2, EHHADH, ELK3, ELL3, ELN, EMX2, EN1, EN2, ENKUR, ENPEP, EPAS1, EPHA5, EPHA6, EPHB1, ERBB2, ERBB3, ERBB4, ESRRB, ETS1, EVX1, EYA4, F2R, F3, F8A3, FAAH, FAM110C, FAT4, FBN1, FBXO25, FBXO32, FCHO1, FCN3, FEZF1, FEZF2, FGF12, FGF9, FGR, FKBP5, FLI1, FLNA, FLNC, FLRT1, FMOD, FOLH1, FOXA2, FOXB1, FOXC1, FOXD3, FOXG1, FOXJ1, FOXL2, FPR1, FRAS1, FREM2, FRRS1L, FRZB, FTH1, FTL, FXYD5, FXYD7, FZD9, GABBR2, GABRA3, GAD2, GADD45A, GADD45G, GAS7, GASK1B, GATA6, GATM, GBP1, GCGR, GCNT4, GDF1, GDF7, GEM, GFRA1, GIPR, GLI1, GLP1R, GLUD2, GNA14, GNAL, GPC3, GPER1, GPM6B, GPNMB, GPR12, GPR149, GPR158, GPR39, GREM1, GRIA1, GRIA2, GRIA3, GRID2, GRIK2, GRIK4, GRIK5, GRIN2D, GRIN3A, GRM2, GRM3, GRM8, GSTA4, GSTM1, H1-0, H2AC14, H2AC6, H2BC14, H2BC3, H3C3, H3Y1, H4C15, HBA1, HBA2, HBB, HBD, HBG2, HCRTR1, HES5, HEY2, HFE, HGD, HGF, HHIP, HLA-B, HLA-C, HLA-DRA, HLA-DRB1, HLA-DRB5, HMCN1, HMGCR, HMOX1, HOXA10, HOXA11, HOXA4, HOXA5, HOXA6, HOXA7, HOXA9, HOXC10, HOXC4, HOXC5, HOXC6, HOXC8, HOXC9, HPR, HPSE2, HRK, HS3ST3A1, HS3ST3B1, HS3ST5, HS6ST3, HSF4, HSPA12A, HSPA1A, HSPA1B, HSPB1, HSPB8, HSPD1, HTR1D, HTRA1, ICAM1, ID1, ID3, IFI16, IFI30, IFI44, IFI44L, IFITM1, IFITM2, IFITM3, IGF2, IGFBP3, IGFBP7, IGFN1, IKBKE, IL15, IL17RB, IL18R1, IL1R1, IL1RAPL1, IL1RN, IL32, IL33R, INHBA, INSYN2B, IRAG1, IRF1, IRX6, ITGA3, ITGB3, ITGB4, ITGB6, ITPR2, JPH4, KANK4, KCNA2, KCNA3, KCNA5, KCNB2, KCND2, KCND3, KCNE4, KCNE5, KCNF1, KCNH5, KCNJ10, KCNJ11, KCNJ6, KCNJ9, KCNK10, KCNK12, KCNK2, KCNN2, KCNN4, KCNQ3, KCNT1, KCNV1, KCTD12, KHDRBS3, KIAA0319, KIT, KIZ, KLHL20, KLRF2, KRT15, L3MBTL1, LAIR1, LAMA4, LAMB1, LBX1, LDLRAP1, LEF1, LEFTY2, LGALS1, LGALS3, LGR5, LHX1, LHX2, LHX4, LHX5, LILRA5, LIPG, LIX1, LMO1, LMX1A, LPA, LPIN3, LRFN2, LRP2, LRRC61, LRRC7, LRRC8B, LRRN2, LRRTM2, LTBP1, LTBP3, LY96, LYL1, LYPD6B, LYZ, MAB21L2, MAF, MAGI2, MAL2, MAP7D3, MAPT, MASP1, MATN2, MBD3L3, MBP, MCEMP1, MCHR1, MDGA2, MDK, MECP2, MEF2C, MEIS1, MEIS2, MGMT, MICA, MICB, MITF, MKNK2, MKX, MLC1, MLKL, MMP14, MOCS1, MPP1, MS4A6A, MSC, MSN, MSX1, MSX2, MT1X, MUC12, MUC13, MYB, MYBPH, MYH3, MYL11, MYL9, MYLK2, MYO3A, MYOG, MYRF, MYSM1, MYT1L, NAALAD2, NCAM2, NCR3LG1, NDP, NDST3, NEBL, NECTIN1, NEFL, NEFM, NEK2, NELL2, NETO2, NEUROD6, NEUROG1, NEUROG2, NFASC, NFATC1, NFIA, NFIB, NFIC, NFIX, NHLH2, NKX2-1, NKX3-2, NKX6-2, NLGN3, NLGN4Y, NLRP2, NMI, NMU, NMUR2, NOTCH1, NPAS3, NPC1L1, NPFFR1, NPTX1, NQO1, NR1H4, NR2E1, NR2F1, NR2F2, NR5A2, NRIP1, NRIP3, NRTN, NRXN3, NTNG1, NTRK1, NXPH1, OASL, OCIAD2, OCLN, OLFM3, OSGIN1, OSMR, OTOL1, OTP, OTX1, OTX2, OXTR, P2RX2, P4HA2, PADI2, PAK1, PAK3, PALLD, PALMD, PARP8, PATJ, PAX2, PAX3, PAX6, PAX7, PAX8, PCBD1, PCDH15, PCDH9, PCDHB8, PCDHGA10, PCDHGA4, PCDHGA8, PCDHGB1, PCDHGB4, PCDHGB7, PCP4, PCSK6, PCSK9, PCYT1B, PDE4D, PDE5A, PDGFRA, PDGFRB, PDLIM1, PDLIM3, PDLIM4, PDZRN4, PEG3, PENK, PERP, PFN4, PHEX, PI16, PID1, PIR, PITX2, PKDCC, PLAAT4, PLAGL1, PLAT, PLAU, PLCB4, PLEKHH2, PLIN2, PLOD1, PLPPR5, PLXDC1, PLXNA1, PLXNA2, PLXNB3, PMP2, PNP, PNPO, PODN, POMC, POSTN, POU2F2, POU4F2, POU5F1B, PPARGC1A, PPP1R3B, PPP1R3D, PRAMEF12, PRDM12, PRDM16, PRICKLE1, PRKCD, PRKCE, PRKD2, PRKG2, PROKR2, PRPH, PRRX1, PRSS23, PRSS56, PRTFDC1, PRTG, PRTN3, PTCH1, PTGDS, PTGES, PTH2R, PTPN18, PTPRN, PTPRT, PTPRZ1, PYGL, RAB11FIP4, RAB27B, RAC2, RANBP3L, RAPGEF4, RARB, RARG, RARRES2, RASD2, RASEF, RASGRF1, RASGRP2, RAX, RBM20, RCAN2, RCAN3, REEP1, REEP6, RELN, RETREG1, RGS14, RGS4, RGS6, RGS7BP, RGS8, RGS9BP, RHOBTB3, RHOJ, RHOU, RIMS1, RIMS2, RIMS4, RIN1, RLBP1, RLN2, RNASE1, RNASE2, RNASE4, ROBO3, ROR1, RORA, RORB, RPE65, RPGR, RPH3A, RPL22L1, RPL39L, RPS6KA6, RRAGB, RSPO3, RTL1, RTTN, RUNX2, S100A10, S100A11, S100A12, S100A14, S100A16, S100A8, S100A9, S100B, SALL3, SALL4, SAMD3, SATB2, SBF2, SBSN, SCARF1, SCEL, SCG2, SCGB1D2, SCIN, SCN1A, SCN3A, SCRT1, SCUBE1, SCUBE2, SDSL, SECTM1, SEL1L3, SELE, SELL, SEMA3C, SEMA6A, SEMA6D, SERPINA1, SERPINA3, SERPINA5, SERPINB2, SERPINE1, SEZ6, SFN, SFRP1, SFRP2, SGIP1, SH2D7, SH3GL2, SH3KBP1, SHANK2, SHH, SHISA3, SHISA6, SHISAL1, SHOX2, SIGLEC10, SIM1, SIRPA, SIX3, SKAP2, SLC14A1, SLC15A4, SLC17A6, SLC1A3, SLC1A5, SLC24A5, SLC27A2, SLC2A1, SLC30A8, SLC36A1, SLC38A1, SLC38A3, SLC39A12, SLC45A2, SLC4A1, SLC4A4, SLC6A1, SLC6A11, SLC6A15, SLC6A5, SLC6A7, SLC7A2, SLC8A3, SLC9A6, SLCO1A2, SLFN11, SLIT1, SMOC1, SNAP91, SNTB1, SNX10, SNX13, SORCS1, SORCS2, SORL1, SOSTDC1, SOX1, SOX14, SOX18, SOX3, SOX6, SP110, SP9, SPOCK3, SPON1, SPON2, SPR, SRPX2, SSTR1, SSX4B, ST8SIA3, STAC, STAMBPL1, STAT4, STC1, STC2, STK17B, STMN2, STMN4, STX3, STXBP5, SULF1, SULT1C4, SUMF1, SV2C, SYNC, SYNDIG1, SYNM, SYNPR, SYTL1, SYTL2, SYTL4, SYTL5, TAC3, TAF11L12, TAF4B, TAGLN, TBX15, TBX2, TCEAL7, TCF7, TEAD4, TENM1, TENT5C, TFAP2A, TFCP2, TFCP2L1, TFEC, TFPI, TGFB2, TGFB3, TGFBI, TGFBR3, TGM2, TGM3, THBS2, THEMIS2, THNSL2, THY1, TIE1, TIMP1, TIMP3, TKTL1, TLE2, TLR3, TM4SF1, TMEM108, TMEM132D, TMEM176B, TMEM51, TMEM71, TMIGD2, TMT1A, TNC, TNFAIP3, TNFAIP8, TNFRSF11B, TNFRSF14, TNFRSF18, TNFRSF1B, TNFRSF6B, TNFRSF9, TNIP2, TNNT2, TNS1, TONSL, TPD52, TPPP, TRAF3IP2, TRH, TRIM43, TRIM5, TRIM6-TRIM34, TRIM63, TRIM67, TRIP6, TRPC6, TRPM1, TRPM3, TRPS1, TSGA10, TSHZ1, TSLP, TSPAN12, TSPAN15, TTN, TTR, TUBA1C, TUBB8, TXLNB, TYMP, TYR, TYRP1, UBASH3B, UBB, UBC, UNC13A, UNC5D, UNCX, UNG, UPP1, USP25, USP44, VAT1L, VAX2, VIM, VSIG4, VSIR, VSX2, WFIKKN1, WNT11, WNT2B, WNT7B, WT1, ZBTB16, ZC3HAV1, ZCCHC24, ZDHHC15, ZFP36, ZIC1, ZIC3, ZIC4, ZNF138, ZNF239, ZNF354C, ZNF37A, ZNF385D, ZNF436, ZNF44, ZNF503, ZNF536, ZNF558, ZNF578, ZNF626, ZNF680, ZNF804A, ZNF839, ZNF844

Column: ao3c06448_si_002.xlsx-Datasets_S2-Unnamed_2
Caption: ao3c06448_si_002.xlsx
Genes (1733): AAK1, AAMP, AARS1, ABCB10, ABHD6, ABTB2, ACAD8, ACADS, ACAT1, ACBD6, ACBD7, ACSL5, ACSS2, ACTN4, ACTR5, ACTR6, ACTR8, ACY1, ADAM11, ADAM15, ADAMTS16, ADAMTS9, ADGRG2, ADIPOR1, ADISSP, ADORA2B, ADPRHL1, ADRA1D, ADRA2B, AFDN, AFF3, AGAP3, AGFG1, AGFG2, AGL, AIM2, AIMP1, AJAP1, AKAP1, ALDH3A2, ALDH6A1, ALG11, ALG3, ALG9, ALKAL2, ALKBH7, AMPD2, ANAPC11, ANKHD1-EIF4EBP3, ANKMY2, ANKRD17, ANKRD24, ANKRD36, ANKRD52, ANKS1B, ANKS3, ANKZF1, ANO10, AP1G1, AP1S2, AP2S1, APBA2, APBA3, APELA, APH1B, API5, APLP2, APOD, APPL1, APRT, AQP11, ARAP3, ARF1, ARFGEF2, ARHGAP10, ARHGAP24, ARHGAP29, ARHGAP45, ARHGDIA, ARID2, ARID4A, ARK2C, ARL1, ARL6, ARL6IP1, ARMCX3, ARMCX5, ARPC4-TTLL3, ARPC5, ARPC5L, ARVCF, ASAH1, ASAP3, ASB1, ASCC2, ASIC3, ASPRV1, ASPSCR1, ATF1, ATG14, ATG7, ATOX1, ATP1A3, ATP2A2, ATP2B2, ATP2C1, ATP5F1A, ATP5F1D, ATP5MC2, ATP6V0C, ATP6V1A, ATP6V1B2, ATP6V1D, ATP8B2, ATPAF1, ATR, ATRN, ATRNL1, AVEN, AZIN1, AZIN2, B3GNT7, B4GALNT1, B4GALT5, BAG5, BAX, BBOF1, BBS12, BBS5, BBS7, BBX, BCAS3, BCKDHB, BCL2L2, BCL2L2-PABPN1, BCL6B, BCR, BEND3, BET1, BEX5, BFAR, BICRA, BIRC7, BIVM, BKGD, BLMH, BMAL1, BMAL2, BMP2K, BMP4, BMPR1B, BOD1L1, BRAP, BRF2, BRK1, BTBD3, BTF3L4, C10orf105, C11orf58, C12orf75, C13orf42, C16orf46, C18orf32, C19orf53, C1orf159, C1orf198, C1orf74, C20orf96, C3orf62, C3orf70, C6orf89, C7orf25, C8orf48, C9orf72, CAAP1, CAB39, CACFD1, CACNA1I, CADM1, CALM3, CAMK2G, CAMKK2, CAND2, CANT1, CANX, CAP1, CAPN10, CAPN5, CAPZB, CASK, CASTOR1, CASZ1, CBFB, CBX2, CBX7, CBY1, CC2D2B, CCDC134, CCDC181, CCDC184, CCDC191, CCDC90B, CCM2, CCNB1IP1, CCNYL1, CCSER1, CCT4, CCT8, CD24, CD276, CD63, CD70, CD83, CD9, CDC42BPB, CDC42SE2, CDH23, CDHR1, CDK11A, CDK13, CDK14, CDK18, CDK20, CDK2AP1, CDK5RAP1, CDO1, CDON, CDV3, CEBPB, CEMIP2, CEP120, CEP126, CEP290, CEP57, CER1, CFAP144, CFAP210, CFAP300, CFAP36, CFAP43, CFAP53, CFAP70, CFAP97, CFC1, CFL1, CGREF1, CHCHD1, CHCHD7, CHGA, CHGB, CHKA, CHMP2A, CHMP4A, CHMP7, CHRD, CHRDL1, CHRM2, CHRNG, CHST12, CHSY1, CIAO3, CILK1, CIRBP, CISD1, CISH, CLASP2, CLDN1, CLDND2, CLINT1, CLK1, CLNS1A, CLSTN2, CLTC, CMAS, CMTM3, CMTR1, CNBP, CNIH1, CNOT1, CNOT6, CNPPD1, CNTN4, CNTRL, COG2, COG5, COLEC11, COPA, COPE, CORO1B, CORO2B, COX16, COX19, COX7C, COX8A, CPEB4, CPM, CPOX, CPSF6, CPXM1, CRABP1, CRACD, CRBN, CREB3L4, CREG2, CREM, CRTAC1, CRY2, CRYBA1, CSDE1, CSRNP1, CSRNP2, CSRP1, CSTF3, CTCF, CTDSPL, CTH, CTPS2, CTR9, CTSA, CTSV, CTTN, CTTNBP2, CTTNBP2NL, CTXN1, CUL3, CUL9, CYB5D2, CYP3A5, CYRIA, DAB2, DAG1, DAGLB, DAP, DARS1, DBP, DCAF12, DCAF5, DCAF7, DCAKD, DCBLD1, DCP1A, DCTN2, DCTN5, DCTPP1, DCUN1D3, DCXR, DDB1, DDOST, DDRGK1, DDX19B, DDX39A, DDX39B, DDX3X, DDX50, DDX51, DDX59, DEDD, DEF8, DEK, DENND6B, DES, DESI2, DEXI, DGKA, DGKD, DGKK, DHDH, DHRS1, DHX15, DHX16, DIAPH1, DIMT1, DIP2C, DIPK1A, DLG5, DLX2, DMAC2L, DMD, DNAAF3, DNAJB6, DNAJC12, DNAJC21, DNAJC3, DNAJC30, DNAJC4, DNAJC5, DNM2, DNPEP, DNPH1, DOCK4, DOP1A, DPH3, DPH7, DPY19L4, DRC12, DRG2, DTYMK, DUSP1, DYM, DYNC1H1, DYNLRB1, DYRK1A, DYRK2, DYRK4, E2F6, EAPP, EBNA1BP2, EBPL, ECEL1, ECHDC3, EDEM2, EDEM3, EEF1A1, EEF1AKMT1, EEF1G, EFEMP2, EFL1, EHD4, EI24, EID1, EID2B, EIF2A, EIF3A, EIF3B, EIF3G, EIF3H, EIF3I, EIF3J, EIF3M, EIF4EBP1, EIF4EBP2, EIF4G1, EIF5, EIF5B, ELMO3, ELN, ELOB, ELOVL1, EMC1, EML1, EML2, EML3, EMP1, EMSY, ENDOG, ENDOV, ENOPH1, ENPP2, ENSA, ENTPD7, ENTREP1, ENTREP2, EPB41L2, ERAP1, ERCC5, ERCC6L2, ERVK3-1, ESCO1, ESD, ETFDH, EVI2A, EXOC2, EXOC4, EXOC7, EXOSC1, EXOSC5, EXTL2, F8A1, FABP5, FABP7, FAH, FAIM, FAM110B, FAM117B, FAM120C, FAM131C, FAM171A2, FAM193B, FAM20B, FAM222A, FAM222B, FAM227B, FAM3A, FAM53B, FANCE, FARP1, FARP2, FASTKD2, FAU, FBXL4, FBXO11, FBXO21, FBXO30, FBXO31, FBXO45, FBXW4, FBXW8, FCGRT, FCHSD2, FDX2, FDXACB1, FEM1C, FEZ2, FGF17, FGF7, FHIP2A, FIBIN, FIP1L1, FKBP15, FLCN, FLOT2, FLRT3, FMNL3, FNDC3B, FNTA, FOXH1, FOXO1, FOXO3, FRAT1, FRAT2, FRMD8, FRY, FRZB, FSCN1, FSD1L, FST, FTSJ3, FUNDC2, FZD8, G2E3, G6PC3, GAB2, GABPA, GABRA2, GABRG2, GAD2, GAK, GALNT1, GALNT16, GALNT7, GALNT8, GALNT9, GANAB, GANC, GARIN5A, GATAD2A, GBF1, GCLM, GDI2, GET3, GFPT1, GGT7, GHDC, GHITM, GID4, GID8, GIPR, GIT2, GJA1, GKAP1, GLDN, GLI3, GLRX, GLS2, GLYR1, GMEB2, GNB1, GNG10, GNL3L, GNS, GOLGA2, GOLGA8A, GOLGB1, GOLM2, GPAM, GPBP1, GPHRA, GPNMB, GPR108, GPR171, GPR68, GPR75, GPRASP1, GPSM1, GRAMD1B, GRB2, GREM2, GRHPR, GSR, GSTM3, GSTT1, GTF2I, GTF2IRD1, GTPBP1, GTPBP6, GUCA1A, GUCY1A2, GUSB, GYG1, GYG2, GZF1, H2AC4, H2AC7, H2AC8, H2AZ2, H2BC3, H3C1, H3C11, H3C3, H4C4, HACL1, HAGHL, HAS1, HDAC6, HDAC8, HDGFL3, HDLBP, HDX, HEATR6, HECTD4, HELQ, HERC5, HES7, HFM1, HGS, HHIP, HHIPL1, HIF1A, HINT1, HIVEP1, HK1, HM13, HMBS, HMGXB3, HMGXB4, HNRNPA1, HNRNPC, HPN, HPS5, HPS6, HRAS, HRC, HRH2, HS6ST2, HSD17B8, HSPA5, HUWE1, HYDIN, HYOU1, ICA1L, ICE1, IDE, IDH2, IFI6, IFIT1, IFIT3, IFNAR1, IFT122, IFT140, IFT172, IGF2R, IGSF9, IK, IKBIP, IL17RA, IMP4, IMPA1, IMPDH2, INAFM2, INPP5F, INTS11, INTS14, INTS4, INTS6L, INVS, IP6K1, IPO8, IQCK, IQSEC3, IRAK1, IRAK1BP1, IRGQ, IRS1, IRX1, ISG15, ISG20, ITGA9, ITGB1, ITGB5, ITPR3, ITSN2, IVNS1ABP, JAGN1, JAK2, KAT7, KATNAL2, KBTBD2, KBTBD8, KCNC3, KCNH7, KCNH8, KCNJ8, KCNK12, KCNN1, KCNQ5, KCTD1, KCTD20, KCTD21, KCTD7, KDELR3, KDM2A, KDSR, KIAA0040, KIAA1217, KIAA1549, KIAA1586, KIF13A, KIF1A, KIF21A, KIF26A, KIF3A, KLF16, KLF6, KLHDC2, KLHL1, KLHL15, KLHL20, KLHL3, KLHL35, KLRG2, KMT2C, KMT5C, KPNA3, KRR1, KRT222, LAGE3, LAMP5, LARS1, LCA5, LCMT1, LDB2, LDHD, LEFTY2, LFNG, LGI3, LGR4, LHFPL6, LHPP, LIAT1, LIG3, LIN7C, LLGL1, LMO3, LMX1B, LNPEP, LNPK, LOXL3, LPIN3, LRBA, LRCH4, LRP1, LRP2, LRPPRC, LRRC24, LRRC32, LRRC40, LRRC41, LRRC47, LRRC49, LRRFIP2, LRRN1, LSM1, LSM10, LSM14A, LUC7L2, LUZP1, LYPD6, LYRM4, LZTFL1, MAB21L1, MACIR, MADCAM1, MAFG, MAGI3, MAP2K2, MAP2K6, MAP3K1, MAP3K21, MAP3K3, MAP3K9, MAP4K4, MAPK11, MAPK15, MAPK1IP1L, MAPK7, MAPKAP1, MAPRE2, MAPRE3, MAPT, MAZ, MBD3, MBNL1, MBTD1, MCCC2, MCEE, ME1, MEAF6, MECR, MED1, MED14, MED23, MED30, MED7, MEF2B, MEST, METAP2, METTL13, METTL9, MEX3A, MEX3B, MFHAS1, MGAT1, MGAT5B, MIA2, MIA3, MIB1, MIDEAS, MIDN, MKRN3, MKS1, MLF1, MMAA, MMD, MMP2, MMRN1, MOB3A, MPDZ, MPG, MPPE1, MPST, MRM3, MRNIP, MRPL18, MRPL41, MRPL44, MRPL45, MRPS10, MRPS35, MRPS5, MRTFA, MSRA, MSRB1, MT-ATP8, MT-CO2, MT-CO3, MT-CYB, MT-ND1, MT-ND2, MT-ND6, MTARC1, MTCL2, MTERF4, MTHFD1L, MTIF2, MTLN, MTMR12, MTMR3, MTOR, MYCN, MYG1, MYL12B, MYO16, MYO7A, MYRIP, MZT2A, MZT2B, NAA35, NACC2, NAP1L3, NAPEPLD, NAT14, NAT9, NBAS, NBDY, NBL1, NCBP1, NCBP3, NCKAP1, NCOA3, NCOR1, NCOR2, NDE1, NDFIP1, NDP, NDUFA2, NDUFAB1, NDUFAF7, NDUFB11, NDUFB8, NDUFS2, NDUFS7, NECTIN2, NEDD4, NELFB, NELL1, NEXN, NF2, NFATC3, NFKBIE, NFXL1, NGFR, NGLY1, NHLRC3, NID1, NINL, NIPA2, NIPSNAP2, NKAIN1, NKAP, NKAPL, NKX1-2, NMRK2, NNAT, NOC3L, NOL10, NOL8, NOP53, NPAS4, NPAT, NPIPA9, NPM3, NRDC, NRGN, NRSN1, NRSN2, NSRP1, NT5C2, NT5C3A, NT5M, NTAN1, NTMT1, NTNG1, NUB1, NUBPL, NUDT7, NUGGC, NUMA1, NUP205, NUP210, NUP214, NUP85, NUP98, NUS1, NUTM2B, OAZ1, OBSL1, OCEL1, OCIAD2, OGA, OGFR, OGT, OMA1, OPLAH, OR1F1, ORAI2, OSBPL9, OTOL1, OTUD1, OTUD6B, P2RY1, PABIR2, PACRGL, PACSIN1, PAF1, PALD1, PALS2, PAPOLG, PARG, PARP10, PARVA, PARVB, PATL1, PBX2, PCBD1, PCDH17, PCDH20, PCDHB10, PCDHGA2, PCDHGA3, PCDHGA9, PCDHGB1, PCM1, PCNX3, PCSK4, PDCD11, PDCD2, PDCD6IP, PDCD7, PDE11A, PDHB, PDIA4, PDXDC1, PDYN, PDZD11, PDZRN3, PEDS1, PEF1, PEG10, PELI2, PER1, PER2, PEX16, PEX2, PFDN4, PFDN5, PFKFB3, PFKM, PGAM2, PGAP6, PGBD2, PGM3, PGM5, PHACTR1, PHB2, PHF12, PHF8, PHKA2, PHLDB1, PHLPP2, PHTF1, PHTF2, PHYH, PI4K2A, PIEZO1, PIGBOS1, PIGC, PIGS, PIGX, PIK3C2A, PIP4K2C, PIP5K1A, PIPOX, PKD2, PKNOX2, PKP2, PLAG1, PLD2, PLLP, PLOD2, PLPP5, PLSCR3, PMP2, PNPLA2, POLDIP2, POLDIP3, POLM, POLR1E, POLR1H, POLR2A, POLR2E, POLR3K, POLRMT, POMC, POU6F2, PPA2, PPCS, PPFIA2, PPFIA3, PPIL3, PPOX, PPP1CB, PPP1R12A, PPP1R13B, PPP1R14B, PPP1R3G, PPP2R2A, PPP2R3B, PPP3R1, PRDM4, PRDM8, PRIMPOL, PRKACA, PRKAG1, PRKAR2B, PRKN, PRMT2, PRMT2IP, PROM1, PRPF38A, PRPF40B, PRPF6, PRPF8, PRPS1, PRR12, PRRC2C, PRSS27, PRX, PSAT1, PSEN1, PSMA2, PSMA7, PSMD12, PSMD9, PSME1, PTCH2, PTGER3, PTPA, PTPN13, PTPN18, PTPN20, PTPN4, PTRHD1, PUF60, PYURF, QARS1, QDPR, QTMAN, R3HCC1L, RAB10, RAB1A, RAB1B, RAB23, RAB31, RAB35, RAB3GAP1, RAB3IP, RAB4A, RAB5C, RAB7A, RAB8B, RABEP2, RABL2A, RACK1, RAD54L2, RAI14, RALA, RALGAPA2, RALGAPB, RALGDS, RALYL, RAMP3, RANBP6, RAP1B, RASAL2, RASD1, RASD2, RASGEF1A, RASSF2, RB1, RBM22, RBM26, RBM5, RBMS3, RBPJ, RBPMS, RBX1, RCOR2, RELCH, RELL2, RELN, RETSAT, RFK, RGPD6, RGS11, RGS7, RHCE, RHOBTB1, RHOBTB2, RHOH, RHOQ, RIDA, RIGI, RILPL1, RIPK1, RIPPLY2, RITA1, RLBP1, RMND5A, RNASET2, RND1, RNF10, RNF111, RNF112, RNF113A, RNF130, RNF150, RNF169, RNF170, RNF187, RNF214, RNF31, RNF32, RNF4, RNF8, RNPC3, ROMO1, ROR2, RPGR, RPL10, RPL11, RPL14, RPL17, RPL17-C18orf32, RPL18, RPL18A, RPL19, RPL21, RPL23, RPL23A, RPL27, RPL27A, RPL28, RPL29, RPL30, RPL32, RPL35, RPL35A, RPL36A, RPL37, RPL37A, RPL4, RPL41, RPL8, RPLP0, RPLP1, RPLP2, RPRD2, RPS10, RPS10-NUDT3, RPS13, RPS15, RPS15A, RPS17, RPS20, RPS21, RPS23, RPS27, RPS28, RPS29, RPS3, RPS4X, RPS5, RPS6, RPS6KA1, RPS8, RPSA, RRAGC, RRM1, RRP1B, RSBN1, RSF1, RSPH1, RSRC2, RSU1, RTF1, RTKN, RTL6, RTL8C, RTN4RL1, RUBCN, RUMY2, RUNDC1, RUNDC3A, RWDD2A, RXRB, RYK, RYR1, RYR3, S1PR1, S1PR5, SALL2, SAMD1, SAMD5, SAMTOR, SANBR, SAP30BP, SARS1, SATB1, SCAF1, SCAMP4, SCAPER, SCD5, SCLT1, SCMH1, SCNN1D, SCUBE2, SDCBP, SDHC, SEC11A, SEC14L5, SEC16A, SEC22C, SEC24B, SEC24D, SEC31A, SEC62, SECISBP2, SEL1L, SELENOM, SELENOW, SENP7, SEPHS2, SEPTIN2, SEPTIN4, SERF1B, SERPINB1, SERPINB8, SERPINB9, SERPINE3, SERPINH1, SESN1, SET, SETD4, SETD6, SETD7, SETX, SFT2D1, SFXN1, SFXN4, SGF29, SGK2, SH2D4A, SH2D7, SH3BGR, SH3BP4, SH3BP5L, SH3D19, SH3PXD2B, SHARPIN, SHISA6, SIAH3, SIK1, SIK2, SIRAL1, SKA2, SKIC3, SLC10A7, SLC12A8, SLC16A1, SLC16A13, SLC16A3, SLC18A1, SLC1A6, SLC25A17, SLC25A29, SLC25A4, SLC25A6, SLC27A2, SLC27A5, SLC29A3, SLC2A13, SLC35A4, SLC35B2, SLC35E3, SLC35F6, SLC35G2, SLC38A12, SLC38A7, SLC39A3, SLC46A1, SLC4A1AP, SLC61A1, SLC66A2, SLC6A11, SLC6A15, SLC9A8, SLF2, SLFN13, SLITRK5, SLX4IP, SMARCD3, SMARCE1, SMG8, SMIM3, SMIM8, SNAP29, SNCB, SND1, SNRNP25, SNRNP27, SNTG2, SNX25, SNX27, SNX6, SOBP, SORD, SOWAHA, SP2, SPCS3, SPDYE12, SPIN1, SPIN4, SPINT2, SPIRE1, SPMIP4, SPON1, SPOP, SPP1, SPRED2, SPRED3, SPRY4, SPTBN1, SPTLC2, SRBD1, SRCAP, SRGAP2, SRP68, SRPRB, SRRM1, SRRM3, SS18L1, SSH2, SSRP1, ST3GAL6, ST6GALNAC3, STAR, STARD13, STARD8, STAT5A, STAU1, STBD1, STK33, STMN3, STOX2, STX10, STX2, STX5, STX6, STXBP6, SUCLG1, SUCO, SUGCT, SULT1A1, SURF1, SUZ12, SVIP, SYCE1, SYNE1, SYNJ2BP-COX16, SYNM, SYT4, SYVN1, SZRD1, SZT2, TADA2A, TADA3, TAF1, TAF3, TAF4B, TAGLN, TAMM41, TATDN1, TAX1BP3, TBC1D23, TBC1D30, TBC1D7, TBCC, TBKBP1, TBL1X, TCEA1, TCF20, TCP11L1, TDRD7, TEAD1, TECPR2, TEDC1, TENM3, TENT4A, TENT5B, TERF2, TES, TESC, TET3, TFB2M, TGFBR1, TGFBR2, THAP9, THBS2, THEM4, THNSL2, TIAL1, TIGD4, TIMCC, TIMM21, TIMM22, TIMP4, TINCR, TJP3, TLCD3A, TLCD4-RWDD3, TLE1, TLE4, TLN1, TLR4, TM9SF1, TMA7, TMCO6, TMED5, TMEM107, TMEM120A, TMEM121, TMEM143, TMEM14B, TMEM158, TMEM160, TMEM167A, TMEM186, TMEM196, TMEM218, TMEM220, TMEM231, TMEM240, TMEM254, TMEM38B, TMEM50A, TMEM50B, TMEM74B, TMPO, TMUB2, TNFRSF10A, TNFRSF1A, TNKS, TNNC2, TNPO1, TNRC18, TNS3, TNXB, TOMM34, TOPORS, TOR1A, TOR1AIP1, TP53I3, TPMT, TPRG1L, TRAK2, TRAM2, TRAP1, TRAPPC6A, TRAPPC8, TREX1, TRH, TRIB2, TRIB3, TRIM13, TRIM33, TRIM65, TRIM66, TRIP4, TRMT112, TRMT1L, TRMT2A, TRO, TSEN15, TSLIG3B, TSPAN13, TSPAN33, TSPAN7, TTC12, TTC17, TTC27, TTC39B, TTC9, TUBA1C, TUFM, TUT4, TUT7, TXLNG, TXN, TXNDC17, TYW3, UAP1, UBA1, UBA3, UBA52, UBA6, UBAC2, UBAP2, UBE2B, UBE2D1, UBE2D3, UBE2E1, UBE2L6, UBE2Z, UBE4A, UBL5, UBL7, UBP1, UBQLN2, UBR2, UBR4, UBTD2, UBXN1, UBXN11, UBXN4, UBXN6, UCK1, UFSP1, UMPS, UNC13A, UPF3A, UPK3BL2, UPP1, UQCRH, USB1, USF2, USP11, USP12, USP14, USP19, USP21, USP27X, USP47, UTP20, UTRN, VARS2, VBP1, VCF1, VENTX, VEZF1, VGF, VMA22, VPS11, VPS13C, VPS35L, VPS45, VPS52, VPS54, VPS8, VRK2, VSTM2B, VTI1A, WARS2, WASF3, WASHC1, WASHC5, WBP4, WDR1, WDR19, WDR45B, WDR46, WDR59, WDR70, WDR83, WDR89, WDR90, WDR91, WFDC1, WNK1, WNT5B, WSCD1, WSCD2, WTIP, WWP1, XAB2, XPO4, XPO6, XPOT, XRCC1, YAF2, YARS2, YIPF1, YIPF2, YOD1, YRDC, YTHDC1, YWHAG, ZBED6, ZBTB10, ZBTB12, ZBTB21, ZBTB33, ZC3H10, ZCCHC14, ZCCHC17, ZDHHC3, ZDHHC5, ZEB1, ZFAND2B, ZFAND5, ZFP91, ZFX, ZFYVE26, ZFYVE28, ZMAT2, ZMYM2, ZMYM3, ZNF112, ZNF133, ZNF143, ZNF165, ZNF19, ZNF213, ZNF219, ZNF251, ZNF275, ZNF280D, ZNF292, ZNF33B, ZNF398, ZNF430, ZNF443, ZNF446, ZNF493, ZNF506, ZNF530, ZNF543, ZNF575, ZNF598, ZNF658, ZNF668, ZNF69, ZNF692, ZNF700, ZNF709, ZNF714, ZNF717, ZNF740, ZNF768, ZNF771, ZNF784, ZNF791, ZNF792, ZNF799, ZNF839, ZNF841, ZNF850, ZNF93, ZNHIT1, ZNHIT3, ZSCAN1, ZSCAN22, ZSCAN9, ZSWIM3
